Source: Rummagene, which extracts columns of genes from supplementary tables. Genes are given as human symbols even where the study used another organism, and not in the table's order.

Genes (5): SMC5, SMC4, SMC3, SMC1A, SMC2
Column: 41467_2019_10906_MOESM9_ESM.xlsx-Figure_6B-Plate; 41467_2019_10906_MOESM9_ESM.xlsx-Figure_6C-Plate; 41467_2019_10906_MOESM9_ESM.xlsx-Figure_6D-Plate
Caption: Source Data

Paper: PMC6629627
